Paper: PMC9082891
Source: Rummagene, which extracts columns of genes from supplementary tables. Genes are given as human symbols even where the study used another organism, and not in the table's order.

Column: CTI2-11-e1393-s001.docx-0-Gene_name
Caption: The expressions of m6A methyltransferase METTL14, m6A demethylase FTO and ALKBH5 and m6A‐binding protein YTHDF**2**  Supplementary Material  Click here for additional data file
Genes (9): ALKBH5, FTO, METTL14, METTL3, PTEN, WTAP, YTHDF1, YTHDF2, YTHDF3
